Paper: PMC8156642
Gene lists read by software from the paper's tables and supplementary files (Rummagene). Names were converted to human gene symbols, whatever the organism studied; row order is not kept.

Column: genes-12-00744.nxml--Gene_Name
Caption: 1–9 years old. The results of MS analyses are displayed in Supplementary Table S1, **Table 4**  Plasma proteins with differences between groupsProband/ControlMSNIGHG4IGHDIGHA2PRDX6TUBA1CMYL12AMYH9TUBA4APNPTPM3RAP1BARPC1BILKWDR1SDPRITGB3PLEKTPM1HSPA1BCALRPDIA3BTKGP5ARHGDIBCAP1CORO1CACTN1IGHG2YWHAZFLNARSU1ITGA2BFERMT3IGHG3TPM4TLN1IGHA1calm1aCFL1VCLIGKCTMSB4XTAGLN2ACTBIGKV3D-7IGLL5PFN1CPIGKV3D-11-IGHV3–49CD9F13A1PKMPPIAGAPDHIGFALSALDOATNXBHGFACPI16HBBMST1SHBGLAMP2MASP2PRDX2HBG2STXBP2
Genes (57): ACTB ACTN1 ALDOA ARHGDIB ARPC1B BTK CALR CAP1 CAVIN2 CD9 CFL1 CORO1C CP F13A1 FERMT3 FLNA GAPDH GP5 HBB HBG2 HGFAC HSPA1B IGFALS IGLL5 ILK ITGA2B ITGB3 LAMP2 MASP2 MST1 MYH9 MYL12A PDIA3 PFN1 PI16 PKM PLEK PNP PPIA PRDX2 PRDX6 RAP1B RSU1 SHBG STXBP2 TAGLN2 TLN1 TMSB4X TNXB TPM1 TPM3 TPM4 TUBA1C TUBA4A VCL WDR1 YWHAZ
